Paper: PMC9225091
Source: Rummagene, which extracts columns of genes from supplementary tables. Genes are given as human symbols even where the study used another organism, and not in the table's order.

Column: life-12-00865.nxml--Genetic_Transmission_Monogenic_Polygenic
Caption: common allelic polymorphisms identified by recent GWASs in patients with CAD/MI are shown in **Table 2**  Candidate genes and CAD-associated genetic polymorphisms identified by GWASs [10,71,75,78,81,83]PCSK9PPAP2BSORT1CTSSIL6RMIA3AK097927APOBABCG5, ABCG8VAMP5-VAMP8-GCXZEB2-ACO74093.1WDR12MRASEDNRAGUCY1A3REST-NOA1SLC22A4-SLC22A5ADTRP-C6orf105PHACTR1ANKS1AKCNK5TCF21SLC22A3-LPAL2-LPAPLGHDAC9BCAP29ZC3HC1 (PARP12)NOS3LPLTRIB1CDKN2BASABOKIAA1462CXCL12LIPACYP17A1-CNNM2-NT5C2WDR11-FGFR2PDGFDRDX-FDX1ZNF259-APOA5-APOA1SWAP70ATP2B1SH2B3KSR2FLT1COL4A1-COL4A2HHIPL1ADAMTS7FURIN-FESSMAD3MFGE8-ABHD2SMG6RAI1-PEMT-RASD1UBE2ZBCAS3PMAIP1-MC4RLDLRAPOE-APOC1ZNF507-LOC400684KCNE2POM121L9P-ADORA2A
Genes (14): ACE ADAMTS7 AGT AGTR2 APOB CYP27A1 HHIPL1 ITGB2 ITGB3 LPL SERPINE1 SORT1 TCF21 TRIB1
